Paper: PMC6306956
Source: Rummagene, which extracts columns of genes from supplementary tables. Genes are given as human symbols even where the study used another organism, and not in the table's order.

Column: Data_Sheet_1.docx-0-Gene
Caption: fixed cells were incubated overnight at 4°C with diluted specific primary antibodies listed in **Supplementary Table S2**  List of primary and secondary antibodies used for immunohistochemistry  Click here for additional data file
Genes (34): MYO3A, MYO15A, GATA3, POU3F4, TMC4, DLX5, SIX1, PAX8, MYO6, LBH, GAPDH, FOXI1, FOXI3, CHRNA10, GATA2, TBX2, OTX1, SOX9, MSX1, PAX6, EYA1, ATOH1, EMX2, EYA2, OTOF, DLX3, MYO7A, JAG2, DACH1, TFAP2A, DLX6, POU4F3, AQP1, PAX2

Column: Data_Sheet_1.docx-1-Unnamed_0
Genes (7): PAX2, PAX8, DLX5, GATA3, SOX2, POU4F3, MYO7A
